Paper: PMC8169801
Source: Rummagene, which extracts columns of genes from supplementary tables. Genes are given as human symbols even where the study used another organism, and not in the table's order.

Column: mmc2.xlsx-MEM_model-Table_S1
Caption: at 18 hours relative to 2 hours post draw (Figures 2C and 2D and **Table S1**)  Table S1. Nanostring bulk transcriptomics, related to figures 2 and 6
Genes (407): ABCB1, ABCF1, ABL1, ADA, AHR, ALAS1, APP, ARHGDIB, ATG10, ATG12, ATG16L1, ATG5, ATG7, ATM, B2M, BATF, BATF3, BAX, BCAP31, BCL10, BCL2, BCL2L11, BCL3, BCL6, BID, BLNK, BST1, BST2, BTK, BTLA, C1QA, C1QBP, C2, C5, C6, CARD9, CASP1, CASP2, CASP3, CASP8, CCL3, CCL4, CCL5, CCND3, CCR1, CCR2, CCR5, CCR6, CCR7, CCRL2, CD14, CD160, CD163, CD164, CD19, CD1D, CD2, CD22, CD24, CD244, CD247, CD27, CD28, CD36, CD3D, CD3E, CD4, CD40, CD40LG, CD44, CD46, CD48, CD5, CD53, CD58, CD59, CD6, CD7, CD74, CD79A, CD79B, CD81, CD82, CD83, CD86, CD8A, CD8B, CD9, CD96, CD99, CDKN1A, CEBPB, CFD, CFP, CHUK, CISH, CLEC4A, CLEC4E, CLEC5A, CLEC7A, CMKLR1, CR1, CR2, CRADD, CSF1R, CSF2RB, CSF3R, CTNNB1, CTSC, CTSS, CUL9, CX3CR1, CXCL1, CXCL2, CXCL8, CXCR2, CXCR3, CXCR4, CYBB, DPP4, EEF1G, EGR1, EGR2, ELP1, ENTPD1, EOMES, ETS1, FCER1A, FCER1G, FCGR2A, FCGR2B, FCGRT, FKBP5, FOXP3, FYN, G6PD, GAPDH, GATA3, GBP1, GBP5, GFI1, GNLY, GP1BB, GPI, GPR183, GUSB, GZMA, GZMB, GZMK, HAVCR2, HFE, HPRT1, HRAS, ICAM1, ICAM2, ICAM3, ICOS, ICOSLG, IFI16, IFI35, IFIH1, IFIT2, IFITM1, IFNAR1, IFNAR2, IFNGR1, IGF2R, IKBKB, IKBKE, IKBKG, IKZF1, IKZF2, IKZF3, IL10RA, IL11RA, IL12RB1, IL13RA1, IL15, IL16, IL18, IL18R1, IL18RAP, IL1B, IL1R2, IL1RAP, IL1RN, IL21R, IL23A, IL2RA, IL2RB, IL2RG, IL32, IL4R, IL6R, IL6ST, IL7R, ILF3, IRAK1, IRAK2, IRAK3, IRAK4, IRF1, IRF3, IRF4, IRF5, IRF7, IRF8, ITGA2B, ITGA4, ITGA5, ITGA6, ITGAE, ITGAL, ITGAM, ITGAX, ITGB1, ITGB2, JAK1, JAK2, JAK3, KIR3DL2, KLRB1, KLRC1, KLRC2, KLRC3, KLRC4, KLRD1, KLRF1, KLRG1, KLRK1, LAG3, LAIR1, LCK, LCP2, LEF1, LGALS3, LILRA1, LILRA2, LILRA3, LILRA5, LILRA6, LILRB1, LILRB2, LILRB3, LILRB4, LITAF, LTA, LTB4R, LTB4R2, LTBR, LTF, LY96, MAF, MALT1, MAP4K1, MAP4K2, MAP4K4, MAPK1, MAPK11, MAPK14, MAPKAPK2, MARCO, MBP, MCL1, MIF, MR1, MS4A1, MX1, MYD88, NCAM1, NCF4, NCR1, NFATC1, NFATC2, NFATC3, NFIL3, NFKB1, NFKB2, NFKBIA, NFKBIZ, NLRP3, NOD1, NOD2, NOTCH1, NOTCH2, NT5E, OAZ1, PAX5, PDCD2, PDGFRB, PECAM1, PLAAT4, PLAUR, PML, POLR1B, POLR2A, POU2F2, PPBP, PPIA, PRDM1, PRF1, PRKCD, PSMB10, PSMB5, PSMB7, PSMB8, PSMB9, PSMC2, PSMD7, PTAFR, PTGER4, PTGS2, PTK2, PTPN2, PTPN22, PTPN6, PYCARD, RAF1, RELA, RELB, RORC, RPL19, RTRAF, RUNX1, S100A8, S100A9, S1PR1, SDHA, SELL, SELPLG, SERPING1, SH2D1A, SIGIRR, SKI, SLAMF1, SLAMF6, SLAMF7, SLC2A1, SMAD3, SMAD5, SOCS1, SOCS3, SRC, STAT1, STAT2, STAT3, STAT4, STAT5A, STAT5B, STAT6, STING1, SYK, TAGAP, TAL1, TAP1, TAP2, TAPBP, TBK1, TBP, TBX21, TCF4, TCF7, TFRC, TGFB1, TGFBI, TGFBR1, TGFBR2, TICAM1, TIGIT, TIRAP, TLR1, TLR2, TLR3, TLR4, TLR5, TLR7, TLR8, TLR9, TNF, TNFAIP3, TNFAIP6, TNFRSF10C, TNFRSF13C, TNFRSF14, TNFRSF17, TNFRSF1B, TNFRSF8, TNFSF10, TNFSF12, TNFSF13B, TNFSF4, TNFSF8, TOLLIP, TP53, TRAF1, TRAF2, TRAF3, TRAF4, TRAF5, TRAF6, TUBB, TYK2, UBE2L3, XBP1, ZAP70, ZBTB16, ZEB1

Column: mmc2.xlsx-MEM_model_results_V1-Unnamed_1
Caption: at 18 hours relative to 2 hours post draw (Figures 2C and 2D and **Table S1**)  Table S1. Nanostring bulk transcriptomics, related to figures 2 and 6
Genes (444): ABCB1, ABCF1, ABL1, ADA, AHR, ALAS1, APP, ARG1, ARHGDIB, ATG12, ATG16L1, ATG5, ATG7, ATM, B2M, BATF, BATF3, BAX, BCAP31, BCL10, BCL2, BCL2L11, BCL3, BCL6, BID, BST1, BST2, BTK, BTLA, C1QA, C1QBP, C2, C3, CAMP, CARD9, CASP1, CASP10, CASP2, CASP3, CASP8, CCL16, CCL19, CCL24, CCL3, CCL4, CCL5, CCND3, CCR1, CCR2, CCR5, CCR6, CCR7, CCR8, CCRL2, CD14, CD160, CD163, CD164, CD19, CD1A, CD1D, CD2, CD22, CD24, CD244, CD247, CD27, CD276, CD28, CD36, CD3D, CD3E, CD4, CD40, CD40LG, CD44, CD46, CD48, CD5, CD53, CD55, CD58, CD59, CD6, CD7, CD74, CD79A, CD79B, CD80, CD81, CD82, CD83, CD86, CD8A, CD8B, CD9, CD96, CD99, CDKN1A, CEACAM1, CEBPB, CFB, CFD, CFP, CHUK, CISH, CLEC4A, CLEC4E, CLEC5A, CLEC7A, CMKLR1, CR1, CRADD, CSF1R, CSF2RB, CSF3R, CTNNB1, CTSC, CTSS, CUL9, CX3CL1, CX3CR1, CXCL1, CXCL12, CXCL8, CXCL9, CXCR2, CXCR3, CXCR4, CXCR6, CYBB, DEFB4A, DPP4, DUSP4, EGR1, EGR2, ELP1, ENTPD1, ETS1, FAS, FCER1A, FCER1G, FCGR2A, FCGR2B, FCGRT, FKBP5, FOXP3, FYN, G6PD, GAPDH, GATA3, GBP1, GBP5, GFI1, GNLY, GP1BB, GPI, GPR183, GUSB, GZMA, GZMB, GZMK, HAVCR2, HFE, HPRT1, HRAS, ICAM1, ICAM2, ICAM3, ICAM4, ICOS, ICOSLG, IDO1, IFI16, IFI35, IFIH1, IFITM1, IFNAR1, IFNAR2, IFNB1, IFNGR1, IFNL2, IGF2R, IKBKB, IKBKE, IKBKG, IKZF1, IKZF2, IKZF3, IL10RA, IL11RA, IL12A, IL12RB1, IL13RA1, IL15, IL16, IL18, IL18R1, IL18RAP, IL1B, IL1R1, IL1R2, IL1RAP, IL1RN, IL20, IL21R, IL23A, IL27, IL2RA, IL2RB, IL2RG, IL32, IL33R, IL4R, IL6R, IL6ST, IL7R, ILF3, IRAK1, IRAK2, IRAK3, IRAK4, IRF1, IRF3, IRF4, IRF5, IRF7, IRF8, IRGM, ITGA2B, ITGA4, ITGA5, ITGA6, ITGAE, ITGAL, ITGAM, ITGAX, ITGB1, ITGB2, ITLN1, JAK1, JAK2, JAK3, KCNJ2, KIR3DL1, KIR3DL2, KLRB1, KLRC1, KLRC2, KLRC3, KLRC4, KLRD1, KLRF1, KLRG1, KLRK1, LAG3, LAIR1, LAMP3, LCK, LCP2, LEF1, LGALS3, LILRA1, LILRA2, LILRA3, LILRA4, LILRA5, LILRA6, LILRB1, LILRB2, LILRB3, LILRB4, LILRB5, LITAF, LTA, LTB4R, LTB4R2, LTBR, LTF, LY96, MALT1, MAP4K1, MAP4K2, MAP4K4, MAPK1, MAPK11, MAPK14, MAPKAPK2, MARCO, MBP, MCL1, MIF, MR1, MS4A1, MUC1, MX1, MYD88, NCAM1, NCF4, NCR1, NFATC1, NFATC2, NFATC3, NFIL3, NFKB1, NFKB2, NFKBIA, NFKBIZ, NLRP3, NOD1, NOD2, NOS2, NOTCH1, NOTCH2, NT5E, OAZ1, PAX5, PDCD1, PDCD1LG2, PDCD2, PDGFB, PECAM1, PLA2G2E, PLAAT4, PLAUR, PML, POLR1B, POLR1G, POLR2A, POU2F2, PPBP, PPIA, PRDM1, PRF1, PRKCD, PSMB10, PSMB5, PSMB7, PSMB8, PSMB9, PSMC2, PSMD7, PTAFR, PTGER4, PTGS2, PTK2, PTPN2, PTPN22, PTPN6, PYCARD, RAF1, RAG1, RAG2, RELA, RELB, RORC, RPL19, RTRAF, RUNX1, S100A8, S100A9, S1PR1, SDHA, SELL, SELPLG, SERPING1, SH2D1A, SIGIRR, SKI, SLAMF1, SLAMF6, SLAMF7, SLC2A1, SMAD3, SMAD5, SOCS1, SOCS3, SRC, STAT1, STAT2, STAT3, STAT4, STAT5A, STAT5B, STAT6, STING1, SYK, TAGAP, TAL1, TAP1, TAP2, TAPBP, TBK1, TBP, TBX21, TCF4, TCF7, TFRC, TGFB1, TGFBI, TGFBR1, TGFBR2, TICAM1, TIGIT, TLR1, TLR2, TLR4, TLR5, TLR7, TLR8, TNF, TNFAIP3, TNFAIP6, TNFRSF10C, TNFRSF11A, TNFRSF13B, TNFRSF13C, TNFRSF14, TNFRSF17, TNFRSF1B, TNFRSF4, TNFRSF8, TNFSF10, TNFSF12, TNFSF13B, TNFSF4, TNFSF8, TOLLIP, TP53, TRAF1, TRAF2, TRAF3, TRAF4, TRAF5, TRAF6, TUBB, TYK2, UBE2L3, XBP1, XCL1, XCR1, ZAP70, ZBTB16, ZEB1

Column: mmc7.xlsx-pvalue_RNA_protein_list-Table_S6
Caption: Table S6. Protein-transcript correlations, related to figure 7
Genes (157): ABL1, ADA, AKR1B1, AMBP, ANGPT1, ANGPTL1, ANXA1, APLP1, ARG1, AXIN1, BACH1, BCR, C1QA, CA1, CAPG, CARHSP1, CCL20, CD164, CD177, CD302, CD6, CD69, CD84, CD8A, CEACAM8, CLEC1B, CLEC4D, CLEC5A, CLEC7A, COCH, CPM, CPXM1, CRADD, CSTB, CTSC, CTSH, CTSS, CX3CL1, DDAH1, DECR1, DFFA, DNAJB1, DPEP2, EGF, EIF4B, EIF4G1, ELOA, ESAM, EZR, FASLG, FCAR, FHIT, FKBP5, FOSB, FOXO1, GFER, GLRX, GZMB, GZMH, HAGH, HBQ1, HCLS1, HGF, HMOX2, HS3ST3B1, HS6ST1, ICAM4, IKBKG, IL16, IL6, IL7, INPPL1, IRAG2, IRF9, ITGA6, ITGB2, ITM2A, JCHAIN, KYAT1, LACTB2, LAP3, LAT2, LPL, LSP1, LYN, MAP2K6, MAP4K5, METAP1D, MGMT, MIF, MSMB, MVK, NADK, NBN, NDRG1, NFATC1, NFKBIE, NID1, NID2, NMNAT1, NPM1, NPY, NUCB2, NUDT5, OSM, PAG1, PARK7, PDGFC, PEBP1, PGLYRP1, PIK3AP1, PLTP, PLXNB3, PMVK, PRDX1, PRSS27, PSIP1, PSMD9, PSME1, PTP4A1, PTPN1, PXN, QDPR, RBKS, RIGI, RPS6KB1, RTN4R, S100A11, S100A4, SDC4, SERPINB8, SIRT2, SIT1, SKAP1, SNAP29, SPARC, SPINT2, SPON2, SRC, SRP14, SRPK2, ST3GAL1, STAMBP, STK4, STX8, TBCB, TCL1A, TGM2, TIGAR, TNFSF10, TNFSF14, TREM1, TRIM21, TYMP, VAT1, VSTM1, WWP2

Column: mmc7.xlsx-pvalue_RNA_protein_list-Unnamed_1
Caption: Table S6. Protein-transcript correlations, related to figure 7
Genes (159): ABL1, ADA, AKR1B1, AMBP, ANGPT1, ANGPTL1, ANXA1, APLP1, ARG1, AXIN1, BACH1, BCR, C1QA, CA1, CAPG, CARHSP1, CCL20, CD164, CD177, CD302, CD6, CD69, CD84, CD8A, CEACAM8, CLEC1B, CLEC4D, CLEC5A, CLEC7A, COCH, CPM, CPXM1, CRADD, CSTB, CTSC, CTSH, CTSS, CX3CL1, DDAH1, DECR1, DFFA, DNAJB1, DPEP2, EGF, EIF4B, EIF4G1, ELOA, ESAM, EZR, FASLG, FCAR, FHIT, FKBP5, FOSB, FOXO1, GFER, GLRX, GZMB, GZMH, HAGH, HBQ1, HCLS1, HGF, HMOX2, HS3ST3B1, HS6ST1, ICAM4, IKBKG, IL16, IL6, IL7, INPPL1, IRAG2, IRF9, ITGA6, ITGB2, ITM2A, JCHAIN, KYAT1, LACTB2, LAP3, LAT2, LPL, LSP1, LYN, MAP2K6, MAP4K5, METAP1D, MGMT, MIF, MSMB, MVK, NADK, NBN, NDRG1, NFATC1, NFKBIE, NID1, NID2, NMNAT1, NPM1, NPY, NUCB2, NUDT5, OSM, PAG1, PARK7, PDGFC, PEBP1, PGLYRP1, PIK3AP1, PLTP, PLXNB3, PMVK, PRDX1, PRSS27, PSIP1, PSMD9, PSME1, PTP4A1, PTPN1, PXN, QDPR, RBKS, RIGI, RPS6KB1, RTN4R, S100A11, S100A4, SDC4, SERPINB8, SERPINE1, SIRT2, SIT1, SKAP1, SNAP29, SPARC, SPINT2, SPON2, SRC, SRP14, SRPK2, ST3GAL1, STAMBP, STK4, STX8, TBCB, TCL1A, TFRC, TGM2, TIGAR, TNFSF10, TNFSF14, TREM1, TRIM21, TYMP, VAT1, VSTM1, WWP2

Column: mmc7.xlsx-correlated_by_cell_type-Unnamed_1
Caption: Table S6. Protein-transcript correlations, related to figure 7
Genes (43): ANXA1, BACH1, CAPG, CD69, CD84, COCH, CRADD, CSTB, CTSS, DFFA, DPEP2, EZR, GLRX, HAGH, HCLS1, HMOX2, IL16, ITGA6, ITGB2, LAT2, LSP1, MAP2K6, METAP1D, MGMT, NADK, NFKBIE, NUCB2, NUDT5, PAG1, PARK7, PIK3AP1, PMVK, PRDX1, PSME1, PTPN1, QDPR, RIGI, RPS6KB1, S100A11, SIT1, STAMBP, STX8, TYMP

Column: mmc7.xlsx-correlated_by_cell_type-Unnamed_2
Caption: Table S6. Protein-transcript correlations, related to figure 7
Genes (49): ANXA1, BACH1, CAPG, CD69, CD84, COCH, CRADD, CSTB, CTSS, DECR1, DFFA, DPEP2, EZR, HAGH, HCLS1, HMOX2, INPPL1, ITGA6, ITGB2, LACTB2, LAT2, LSP1, MAP2K6, MAP4K5, METAP1D, MGMT, NADK, NFKBIE, NMNAT1, NUCB2, NUDT5, PAG1, PIK3AP1, PMVK, PRDX1, PSME1, PTPN1, RIGI, RPS6KB1, S100A11, SIT1, SKAP1, SRP14, SRPK2, STX8, TBCB, TCL1A, TIGAR, TYMP

Column: mmc7.xlsx-correlated_by_cell_type-Unnamed_3
Caption: Table S6. Protein-transcript correlations, related to figure 7
Genes (58): ABL1, ANGPT1, ANXA1, AXIN1, CAPG, CD69, CD84, CLEC4D, CRADD, CSTB, CTSS, DFFA, DNAJB1, DPEP2, ELOA, EZR, FKBP5, FOXO1, GLRX, HAGH, HCLS1, HMOX2, INPPL1, ITGA6, ITGB2, KYAT1, LACTB2, LAT2, MAP2K6, MAP4K5, METAP1D, MGMT, NADK, NBN, NFKBIE, NUDT5, OSM, PAG1, PARK7, PMVK, PRDX1, PTPN1, QDPR, RIGI, S100A11, SDC4, SIRT2, SIT1, SNAP29, SPINT2, SRPK2, STAMBP, STX8, TBCB, TIGAR, TRIM21, TYMP, VAT1

Column: mmc7.xlsx-correlated_by_cell_type-Unnamed_4
Caption: Table S6. Protein-transcript correlations, related to figure 7
Genes (40): ADA, CAPG, CD69, CSTB, CTSS, DFFA, DNAJB1, DPEP2, ELOA, FOXO1, GLRX, HAGH, HCLS1, HMOX2, IRF9, ITGA6, LACTB2, LAT2, MAP4K5, NADK, NBN, NFATC1, NFKBIE, NUDT5, PAG1, PARK7, PIK3AP1, PMVK, PRDX1, RIGI, RPS6KB1, S100A11, SIT1, SNAP29, SRPK2, STAMBP, STX8, TCL1A, TIGAR, TYMP

Column: mmc7.xlsx-correlated_by_cell_type-Unnamed_5
Caption: Table S6. Protein-transcript correlations, related to figure 7
Genes (60): ABL1, ADA, ANXA1, BACH1, CAPG, CARHSP1, CD69, CD84, CRADD, CSTB, CTSS, DFFA, DPEP2, ELOA, EZR, FKBP5, GLRX, HAGH, HCLS1, HMOX2, IL16, INPPL1, IRF9, ITGA6, ITGB2, LACTB2, LAT2, LSP1, MAP2K6, MAP4K5, METAP1D, MGMT, NADK, NFKBIE, NMNAT1, NUCB2, NUDT5, OSM, PAG1, PARK7, PMVK, PRDX1, PTPN1, QDPR, RBKS, RIGI, RPS6KB1, S100A11, SDC4, SERPINB8, SIT1, SKAP1, SRPK2, STAMBP, STK4, STX8, TBCB, TIGAR, TNFSF14, VAT1

Column: mmc7.xlsx-correlated_by_cell_type-Unnamed_6
Caption: Table S6. Protein-transcript correlations, related to figure 7
Genes (43): AKR1B1, ANXA1, BACH1, CD69, CD84, CSTB, CTSS, DFFA, DPEP2, EIF4G1, ESAM, EZR, FKBP5, GLRX, HAGH, HCLS1, HMOX2, IL16, ITGA6, LACTB2, MAP2K6, MAP4K5, METAP1D, MGMT, NADK, NFKBIE, NUCB2, NUDT5, PARK7, PMVK, PRDX1, PSIP1, PSME1, PTPN1, QDPR, RIGI, RPS6KB1, S100A11, SIT1, STAMBP, TBCB, TIGAR, VAT1

Column: mmc7.xlsx-correlated_by_cell_type-Unnamed_7
Caption: Table S6. Protein-transcript correlations, related to figure 7
Genes (55): ABL1, ADA, ANXA1, AXIN1, BACH1, CAPG, CD84, CSTB, CTSS, DFFA, DPEP2, ELOA, EZR, FKBP5, FOXO1, GLRX, GZMB, GZMH, HAGH, HCLS1, HMOX2, IL16, INPPL1, ITGA6, LACTB2, LAP3, LSP1, MAP2K6, MAP4K5, METAP1D, MGMT, NADK, NFKBIE, NMNAT1, NPM1, NUCB2, PAG1, PMVK, PRDX1, PSMD9, PTPN1, PXN, QDPR, RIGI, RPS6KB1, S100A11, SIT1, SKAP1, SNAP29, SRPK2, STAMBP, STK4, STX8, TBCB, TIGAR

Column: mmc7.xlsx-correlated_by_cell_type-Unnamed_8
Caption: Table S6. Protein-transcript correlations, related to figure 7
Genes (46): ADA, ANXA1, BACH1, CAPG, CARHSP1, CD69, CD84, CSTB, CTSS, DFFA, DNAJB1, DPEP2, ELOA, FKBP5, GLRX, HAGH, HCLS1, HMOX2, IL16, IRF9, ITGA6, ITGB2, LACTB2, LSP1, METAP1D, MGMT, NADK, NBN, NFKBIE, NMNAT1, NUCB2, NUDT5, OSM, PARK7, PMVK, PTPN1, PXN, RIGI, RPS6KB1, S100A11, SIT1, SKAP1, SRPK2, STAMBP, STX8, TYMP

Column: mmc7.xlsx-correlated_by_cell_type-Unnamed_9
Caption: Table S6. Protein-transcript correlations, related to figure 7
Genes (35): ADA, ANXA1, CAPG, CD69, CD84, CSTB, CTSS, DFFA, DPEP2, ELOA, GLRX, HAGH, HCLS1, HMOX2, IL16, INPPL1, LACTB2, LAT2, NADK, NFKBIE, NID1, NMNAT1, NUDT5, PAG1, PMVK, PRDX1, PTPN1, RIGI, S100A11, SDC4, SRPK2, STAMBP, STX8, TIGAR, TYMP

Column: mmc7.xlsx-correlated_by_cell_type-Unnamed_10
Caption: Table S6. Protein-transcript correlations, related to figure 7
Genes (35): ABL1, ANXA1, BACH1, CD84, CRADD, DPEP2, ELOA, FOXO1, GLRX, HAGH, HCLS1, HMOX2, ITGA6, ITGB2, LACTB2, NUCB2, NUDT5, PAG1, PARK7, PIK3AP1, PRDX1, PSIP1, PSME1, PTPN1, QDPR, RIGI, RPS6KB1, S100A11, SIT1, SKAP1, STAMBP, STK4, STX8, TBCB, TNFSF14

Column: mmc7.xlsx-correlated_by_cell_type-Unnamed_11
Caption: Table S6. Protein-transcript correlations, related to figure 7
Genes (18): ANXA1, CD84, CSTB, CTSS, EIF4B, ELOA, FASLG, GLRX, HAGH, HMOX2, IL16, PSMD9, PSME1, RIGI, S100A11, SKAP1, SRPK2, STAMBP

Column: mmc7.xlsx-correlated_by_cell_type-Unnamed_12
Caption: Table S6. Protein-transcript correlations, related to figure 7
Genes (60): ABL1, ADA, ANXA1, BACH1, BCR, CAPG, CD69, CD84, CRADD, CSTB, CTSS, DFFA, DNAJB1, DPEP2, ELOA, FOXO1, GFER, GLRX, GZMB, HAGH, HCLS1, HMOX2, IL16, INPPL1, ITGA6, LACTB2, LAT2, LSP1, MAP2K6, MAP4K5, MGMT, NADK, NFKBIE, NMNAT1, NPM1, NUCB2, NUDT5, OSM, PAG1, PARK7, PLTP, PMVK, PRDX1, PTPN1, PXN, QDPR, RBKS, RIGI, RPS6KB1, S100A11, SIRT2, SKAP1, SRPK2, STAMBP, STX8, TBCB, TIGAR, TNFSF14, TRIM21, TYMP

Column: mmc7.xlsx-correlated_by_cell_type-Unnamed_13
Caption: Table S6. Protein-transcript correlations, related to figure 7
Genes (31): BACH1, CAPG, CSTB, DECR1, ELOA, FHIT, FKBP5, GZMB, HAGH, HCLS1, HMOX2, IL16, IRF9, LACTB2, MAP2K6, NDRG1, NFKBIE, NPM1, NUCB2, NUDT5, PAG1, PEBP1, PIK3AP1, PMVK, PRDX1, PTPN1, S100A11, SIT1, SNAP29, STAMBP, STX8

Column: mmc7.xlsx-correlated_by_cell_type-Unnamed_14
Caption: Table S6. Protein-transcript correlations, related to figure 7
Genes (9): ANXA1, CAPG, CTSS, DPEP2, EIF4B, ITGB2, PSIP1, SIT1, SPARC

Column: mmc7.xlsx-correlated_by_cell_type-Unnamed_18
Caption: Table S6. Protein-transcript correlations, related to figure 7
Genes (5): CD302, CD8A, CPM, CTSC, JCHAIN

Column: mmc3.xlsx-Statistical_Model_Results-Table_S2
Caption: varying with delayed processing in a combined analysis of both experiments (Figure 3A and **Table S2**)  Table S2. Olink Proteomics, related to figure 3
Genes (743): ABL1, ACAN, ACE2, ACP6, ACVRL1, ADA, ADAM15, ADGRE2, ADGRG1, ADGRG2, ADM, AFP, AGRP, AIMP1, AKR1B1, AKT1S1, ALCAM, ALDH1A1, ALDH3A1, ALPP, AMBP, AMIGO2, AMN, ANG, ANGPT1, ANGPT2, ANGPTL1, ANGPTL3, ANGPTL7, ANXA1, ANXA10, AOC3, APLP1, APOM, AREG, ARG1, ARSA, ASGR1, ATG4A, AXIN1, AXL, B4GALT1, B4GAT1, BACH1, BAG6, BANK1, BCAM, BCAN, BCL2L11, BCR, BGN, BOC, BRK1, BTN3A2, C1QA, C1QTNF1, C2, CA1, CA12, CA14, CA2, CA3, CA6, CA9, CADM3, CALCA, CALCOCO1, CANT1, CAPG, CARHSP1, CBLN4, CCDC80, CCL11, CCL14, CCL15, CCL16, CCL17, CCL18, CCL19, CCL20, CCL21, CCL23, CCL24, CCL25, CCL27, CCL28, CCL3, CCL4, CCN1, CD109, CD160, CD163, CD164, CD177, CD1C, CD200, CD200R1, CD207, CD209, CD22, CD27, CD300E, CD300LG, CD302, CD33, CD38, CD4, CD40, CD48, CD5, CD58, CD59, CD6, CD63, CD69, CD70, CD79B, CD83, CD84, CD8A, CD93, CD99L2, CDCP1, CDH1, CDH15, CDH17, CDH2, CDH3, CDH5, CDH6, CDHR2, CDHR5, CDKN1A, CDON, CDSN, CEACAM1, CEACAM8, CES1, CFHR5, CGA, CGB3, CHI3L1, CHIT1, CHL1, CHRDL2, CKAP4, CLEC10A, CLEC11A, CLEC14A, CLEC1A, CLEC1B, CLEC4A, CLEC4C, CLEC4D, CLEC4G, CLEC5A, CLEC7A, CLMP, CLSTN1, CLSTN2, CLSTN3, CLUL1, CNDP1, CNTN1, CNTN2, CNTN4, CNTN5, CNTNAP2, COCH, COL18A1, COL1A1, COL4A1, COL9A1, COLEC12, COMP, CPA1, CPA2, CPB1, CPE, CPM, CPVL, CPXM1, CR2, CRADD, CRELD2, CRH, CRHBP, CRIM1, CRIP2, CRISP2, CRNN, CRTAC1, CRTAM, CST3, CST5, CST6, CSTB, CTRC, CTSC, CTSD, CTSF, CTSH, CTSL, CTSO, CTSS, CTSV, CTSZ, CX3CL1, CXCL10, CXCL11, CXCL12, CXCL14, CXCL16, CXCL5, CXCL6, CXCL8, CXCL9, DAG1, DCBLD2, DCN, DCTN1, DCTPP1, DDAH1, DDC, DDR1, DECR1, DEFB4A, DFFA, DKK3, DKKL1, DLL1, DNAJB1, DNER, DPEP1, DPEP2, DPP4, DPP6, DRAXIN, DSC2, DSG3, DSG4, EDA2R, EFEMP1, EFNA4, EGF, EGFL7, EGFR, EIF4B, EIF4G1, ELOA, ENAH, ENG, ENO2, ENPP2, ENPP7, ENTPD2, ENTPD5, ENTPD6, EPHA2, EPHB4, EPHB6, EPO, ERBB2, ERBB3, ERBB4, ERP44, ESAM, EZR, F11, F7, FABP2, FABP4, FABP9, FAM3B, FAM3C, FAS, FASLG, FCAR, FCER2, FCGR2A, FCGR3B, FCN2, FCRL1, FCRL3, FCRL5, FCRL6, FCRLB, FETUB, FGFR2, FHIT, FKBP5, FLRT2, FLT1, FLT3, FOLR2, FOSB, FOXO1, FSTL3, FUCA1, FURIN, FUT8, GAL, GALNT10, GALNT2, GALNT3, GALNT7, GAS6, GCG, GCNT1, GDNF, GFER, GFRA2, GGT5, GHRL, GKN1, GLB1, GLRX, GP6, GPA33, GPC1, GPNMB, GRN, GSAP, GUSB, GZMA, GZMB, GZMH, HAGH, HAO1, HAVCR1, HAVCR2, HBQ1, HCLS1, HEXA, HEXIM1, HGF, HMBS, HMOX2, HNMT, HPGDS, HS3ST3B1, HS6ST1, HSD11B1, HSPB6, HSPG2, ICAM1, ICAM3, ICAM4, ICOSLG, IDUA, IFNGR2, IFNLR1, IGF1R, IGF2R, IGFBP3, IGFBP6, IGSF3, IKBKG, IL10, IL12RB1, IL13RA1, IL15, IL16, IL17RB, IL32, IL36R, IL3RA, IL6, IL7, IL7R, INHBC, INPPL1, IRAG2, IRAK1, IRF9, ISLR2, ITGA11, ITGA5, ITGA6, ITGAV, ITGB2, ITGB5, ITGB6, ITGB7, ITM2A, JCHAIN, KAZALD1, KIR2DL3, KIR3DL1, KIRREL2, KIT, KITLG, KLB, KLK10, KLK11, KLK13, KLK6, KLRD1, KYAT1, KYNU, L1CAM, LACTB2, LAG3, LAIR1, LAMP3, LAP3, LAT, LAT2, LAYN, LEP, LEPR, LGALS7, LGMN, LHB, LILRA5, LILRB1, LILRB2, LILRB4, LILRB5, LPL, LRIG1, LRP1, LRP11, LRRN1, LSP1, LTA, LTBR, LY75, LY9, LYN, LYPD3, LYVE1, MAD1L1, MANF, MANSC1, MAP2K6, MAP4K5, MARCO, MASP1, MATN2, MATN3, MB, MBL2, MCFD2, MDGA1, MEGF9, MEPE, MERTK, MESD, MET, METAP1D, METRNL, MFAP5, MFGE8, MGMT, MIA, MIF, MILR1, MLN, MMP12, MMP7, MOG, MPO, MRC2, MSLN, MSMB, MSR1, MVK, MYOC, NAAA, NADK, NBL1, NBN, NCAM1, NCAN, NCR1, NCS1, NDRG1, NECTIN2, NECTIN4, NEFL, NELL1, NFATC1, NFKBIE, NID1, NID2, NMNAT1, NOMO1, NOS3, NOTCH1, NPDC1, NPM1, NPPC, NPTXR, NPY, NRP1, NTF4, NTRK2, NTRK3, NUCB2, NUDT5, OMD, OMG, OPTC, OSM, OSMR, P4HB, PAG1, PAM, PAMR1, PAPPA, PARK7, PCDH1, PCDH17, PCOLCE, PCSK9, PDCD1, PDGFC, PDGFRB, PEAR1, PEBP1, PFKM, PGF, PGLYRP1, PHOSPHO1, PI3, PIK3AP1, PILRA, PILRB, PLA2G10, PLA2G7, PLIN1, PLTP, PLXDC1, PLXNB2, PLXNB3, PMVK, PODXL, PODXL2, PON2, PON3, PPP1R9B, PPP3R1, PPY, PRDX1, PRELP, PROC, PROK1, PRSS2, PRSS27, PRSS8, PRTG, PRTN3, PSG1, PSIP1, PSMD9, PSME1, PSPN, PTH1R, PTP4A1, PTPN1, PTPRF, PTPRM, PTPRS, PTS, PTX3, PVALB, PVR, PXN, QDPR, QPCT, RARRES1, RARRES2, RBKS, REG1A, REG4, RELT, REN, RET, RETN, RFNG, RGMA, RGMB, RIGI, RNASE3, ROBO1, ROBO2, ROR1, RPS6KB1, RSPO1, RSPO3, RTN4R, S100A11, S100A16, S100A4, SAA4, SCARA5, SCARB2, SCARF1, SCARF2, SCG2, SCGB1A1, SCGB3A1, SCGB3A2, SCGN, SCLY, SDC1, SDC4, SELE, SELL, SEMA3F, SEMA7A, SERPINA12, SERPINA5, SERPINA7, SERPINB8, SEZ6L, SEZ6L2, SFRP1, SIGLEC1, SIGLEC10, SIGLEC6, SIGLEC7, SIRPB1, SIRT2, SIT1, SKAP1, SLAMF1, SLAMF7, SLAMF8, SLITRK2, SMOC1, SMOC2, SMPD1, SNAP29, SNCG, SOD2, SORCS2, SORT1, SOST, SPARC, SPINK1, SPINK5, SPINT2, SPOCK1, SPON1, SPON2, SPP1, SRC, SRP14, SRPK2, ST3GAL1, ST6GAL1, STAMBP, STC1, STK4, STX6, STX8, SULT2A1, SUMF2, TACSTD2, TAFA5, TBCB, TCL1A, TCN2, TEK, TF, TFF2, TFPI, TGFBI, TGFBR3, TGM2, THBS2, THBS4, THOP1, THPO, TIE1, TIGAR, TIMD4, TIMP1, TIMP4, TINAGL1, TLR3, TMPRSS15, TMPRSS5, TNC, TNF, TNFRSF10A, TNFRSF10C, TNFRSF11A, TNFRSF11B, TNFRSF12A, TNFRSF13B, TNFRSF14, TNFRSF19, TNFRSF21, TNFRSF4, TNFRSF6B, TNFRSF9, TNFSF10, TNFSF11, TNFSF12, TNFSF13, TNFSF13B, TNFSF14, TNXB, TPP1, TPSAB1, TRAF2, TREM1, TRIM21, TSHB, TUBGCP5, TXLNA, TXNDC15, TYMP, TYRO3, UBAC1, UMOD, UNC5C, VAMP5, VASN, VAT1, VCAM1, VCAN, VEGFA, VEGFD, VMO1, VSIG2, VSIG4, VSTM1, VWA1, VWC2, WFDC2, WFIKKN1, WFIKKN2, WNT9A, WWP2, XCL1, XG, XPNPEP2, YES1, ZBTB17
